Paper: PMC2878283
Source: Rummagene, which extracts columns of genes from supplementary tables. Genes are given as human symbols even where the study used another organism, and not in the table's order.

Column: v1.xml-Table_1-Protein
Genes (11): SLC9B1, SLC9A2, SLC9A5, SLC9A3, SLC9A8, SLC9A1, SLC9A7, SLC9A6, SLC9A4, SLC9A9, SLC9B2
